Source: Rummagene, which extracts columns of genes from supplementary tables. Genes are given as human symbols even where the study used another organism, and not in the table's order.

Genes (5): RBX1, KCTD15, SALL4, CUL3, REN
Column: 41418_2023_1246_MOESM1_ESM.pdf-1-Unnamed_0

Paper: PMC10850099
